Paper: PMC8548301
Gene lists read by software from the paper's tables and supplementary files (Rummagene). Names were converted to human gene symbols, whatever the organism studied; row order is not kept.

Column: 41598_2021_542_MOESM1_ESM.docx-6-Gene_Target
Caption: performed via immunoblotting against the EV specific markers TSG-101 and CD63 in Supplemental Figure **SF1**  Supplementary Information 1
Genes (35): TULP1, PHLPP2, OPN1MW, SEMA4F, CDH23, ROBO2, HCN1, GNB1, GNAT1, DNM3, PRKCI, EPHB3, GNAQ, GNB5, SOX8, RHO, MAP1B, GUCA1B, NAPEPLD, MYO5A, CRB1, EFNA5, ALCAM, THY1, PCDH15, RGS9BP, PTPRK, OPN1LW, RORB, STAT3, DNM2, CNGB1, TUB, PPP2R3A, EPHB2

Column: 41598_2021_542_MOESM1_ESM.docx-7-Gene
Caption: performed via immunoblotting against the EV specific markers TSG-101 and CD63 in Supplemental Figure **SF1**  Supplementary Information 1
Genes (5): ILDR2, CTDSPL, FAM117B, NECTIN1, CCSER2
